Source: Rummagene, which extracts columns of genes from supplementary tables. Genes are given as human symbols even where the study used another organism, and not in the table's order.

Genes (100): C1QTNF5, CD3D, CEP164, TRPC6, DPAGT1, UCP2, PGR, GRIA4, EED, ACAD8, PPP2R1B, TIRAP, MMP13, CDON, MMP3, SCN2B, VPS11, SCN4B, TNFRSF1A, FLI1, KCNJ5, NNMT, VAMP1, ARCN1, ACER3, CTSC, C2CD3, WNK1, ALG8, KCNE3, DLAT, TREH, SCNN1A, CBL, LIPT2, ATM, ST14, CEP57, EXPH5, FGF23, RDX, CLPB, MYO7A, FOXRED1, MMP20, CACNA1C, CD3E, VWF, HEPACAM, DNAJB13, FZD4, PHOX2A, MMP1, STT3A, PICALM, MAML2, APOC3, KCNJ1, OPCML, MFRP, NARS2, CRYAB, HYLS1, SDHD, DCPS, APOA1, TECTA, SERPINH1, NCAPD3, APOA5, KCNA1, SIAE, TMEM126B, PTS, IL10RA, JAM3, YAP1, MED17, SCN3B, CCND2, ALG9, PUS3, HMBS, KCNA5, CAPN5, MTMR2, NDUFA9, CD27, CD3G, TYR, SLC37A4, MTNR1B, DYNC2H1, ACAT1, UCP3, ZBTB16, TMEM126A, CACNA2D4, FXYD2, ROBO3
Column: 12967_2024_5468_MOESM1_ESM.xlsx-Sheet1-Unnamed_21

Genes (100): HOXC13, DIP2B, KRT6C, AAAS, C12orf57, AQP2, KRT81, ADCY6, DNM1L, EMG1, TUBA1A, CLEC7A, WNT10B, PEX5, PRICKLE1, ANO6, SOX5, GUCY2C, PLCZ1, GDF3, CHD4, KIF21A, ITPR2, CDKN1B, KRT5, MGP, AICDA, KRT71, PRPH, IRAK4, AQP5, LRP6, SLCO1B1, RDH5, PHC1, PYROXD1, DHH, BHLHE41, KRT18, CD4, GYS2, OLR1, KRT86, HNRNPA1, COL2A1, ACVR1B, SLCO1B3, AMHR2, KRT8, KRT74, NECAP1, PDE6H, KRT3, SUOX, GRIN2B, SCN8A, LDHB, C1S, SLC11A2, A2ML1, ATN1, ARID2, DRC2, PKP2, KRT2, MMP19, FGD4, KRAS, KRT83, ART4, KRT75, LRRK2, PTPRO, TPI1, SP7, PFKM, KRT6B, ETV6, PTHLH, EPS8, VDR, BCAT1, ITGA7, KRT1, GNB3, A2M, YARS2, ALG10, KRT4, GPD1, ABCC9, ACVRL1, WNT1, CNTN1, KRT85, NCAPD2, MFAP5, PDE3A, KRT6A, DDX11
Column: 12967_2024_5468_MOESM1_ESM.xlsx-Sheet1-Unnamed_22

Genes (99): ANKLE2, DIABLO, PTPRQ, SCARB1, ALX1, PAH, ATXN2, SLC25A3, TRPV4, MTRFR, SRGAP1, MVK, ATP2A2, TSFM, POLR3B, MYL2, CPAP, CRY1, SLC17A8, CYP27B1, BCL7A, PUS1, PTPN11, HAL, IFT81, KIF5A, UBE3B, TCTN1, TBX3, NDUFA12, GLI1, MED13L, RPS26, ATP8A2, B4GALNT1, KERA, SH2B3, GNS, ALDH2, LYZ, MIP, EIF2B1, DDIT3, MSRB3, ACADS, CDK4, TBK1, TCTN2, DPY19L2, DUSP6, MDM2, GRIP1, CEP290, TBX5, COX6A1, GJB6, GNPTAB, GJA3, HPD, MYBPC1, UNG, HNF1A, SLC39A5, ASCL1, CRADD, BBS10, ATP6V0A2, ISCU, SDR9C7, SGCG, SACS, FGF9, IGF1, P2RX2, ERBB3, LEMD3, LRP1, IFNG, GJB2, STAT2, HMGA2, MMAB, HSPB8, MYF6, TMTC3, TPH2, NR1H4, VPS33A, SYCP3, DCN, IRAK3, NUP107, TAC3, CIT, KITLG, MIPEP, POLE, ORAI1, STAC3
Column: 12967_2024_5468_MOESM1_ESM.xlsx-Sheet1-Unnamed_23

Genes (99): PCCA, RPL21, FREM2, TGM1, MGAT2, DAOA, COL4A2, PTGDR, DDHD1, NFKBIA, CARS2, NUBPL, SLITRK1, TBC1D4, FANCM, NKX2-1, RNASEH2B, FOXG1, PROZ, CHD8, RB1, GPC6, IRS2, HTR2A, OTX2, RNF6, RCBTB1, ITM2B, ING1, SLITRK6, RFXAP, NUDT15, MYH7, COCH, BRCA2, TGDS, SLC25A15, ATP7B, L2HGDH, PAX9, TINF2, SLC7A7, CLDN10, CLN5, RPGRIP1, POMP, KL, PTGER2, POLR1D, MYH6, OSGEP, PYGL, BMP4, PDX1, COL4A1, LIG4, ZIC2, SPRY2, PRKD1, GCH1, FLT3, PNP, F7, FGF14, SLC10A2, TRAPPC6B, NIN, ALG11, SOS2, ANG, CEBPE, SALL2, AP4S1, DIAPH3, ERCC5, SUCLA2, TNFSF11, ATL1, COG6, DNAJC3, PSMA6, LPAR6, UFM1, NALCN, SEC23A, PIBF1, ALOX5AP, KIAA0586, FOXO1, PCK2, F10, RPS29, CFL2, MMP14, SMAD9, EXOSC8, EDNRB, PABPN1, NRL
Column: 12967_2024_5468_MOESM1_ESM.xlsx-Sheet1-Unnamed_24

Genes (100): SERPINA6, BUB1B, HERC2, MAPKBP1, GSTZ1, AMN, PSEN1, ALDH6A1, BRF1, SPTB, EML1, NEK9, NIPA1, TCL1B, DICER1, DNAL1, UBR1, GPR68, CCDC88C, MKRN3, FBLN5, INF2, CDIN1, MLH3, FLVCR2, ZBTB42, GLRX5, IVD, RDH11, ABCD4, LTBP2, TGFB3, SYNE2, SPATA7, SPRED1, NDUFAF1, AKT1, DYNC1H1, XRCC3, TECPR2, TSHR, SIX1, OCA2, ZFYVE26, UBE3A, PRKCH, SPTLC2, YY1, GPHN, DACT1, ATXN3, TTBK2, ESRRB, VSX2, POMT2, SMOC1, PLCB2, GABRB3, EPB42, CAPN3, NOP10, COQ6, SLC12A6, RAD51, CHST14, TTC8, ACTC1, DLL4, NDN, CDAN1, SIX6, TRIP11, ISCA2, TRPM1, VRK1, SERPINA1, RDH12, GSC, CALM1, MEIS2, MTHFD1, SLC24A4, ACTN1, TTLL5, EIF2AK4, SERPINA3, BCL11B, ZC3H14, EIF2B2, ADSS1, SNRPN, GALC, NPC2, TRAF3, TCL1A, MAGEL2, TRMT5, WARS1, TDP1, MAX
Column: 12967_2024_5468_MOESM1_ESM.xlsx-Sheet1-Unnamed_25

Genes (99): SLC24A1, TUBGCP4, KBTBD13, CHD2, NR2E3, CA12, VPS13C, LINS1, ALDH1A3, TGM5, LIPC, GLDN, SLC24A5, LMF1, FANCI, SMAD3, ALPK3, FAH, CHSY1, SPG11, ETFA, PSTPIP1, PATL2, RLBP1, CHRNA5, STUB1, MEF2A, CILP, STRC, MYO5A, HBA1, WDR72, GATM, PML, CEP152, LOXL1, TCF12, HERC1, PPIB, DUOXA2, AP4E1, WDR73, CCDC78, POLG, SMAD6, HOMER2, VPS33B, SORD, BBS4, IDH2, MESP2, CIB2, B2M, RPS17, STRA6, ADAMTS17, SEMA7A, HDC, SSTR5, FBN1, AXIN1, TELO2, CYP19A1, MTFMT, BLM, MAP2K1, HBA2, TRIP4, CLN6, SIN3A, NR2F2, GNB5, KIF7, ACAN, ARNT2, USP8, SPG21, DUOX2, AGBL1, SLC12A1, AP3B2, PLIN1, ADAM10, CACNA1H, CYP11A1, CHRNA3, DMXL2, HCN4, TPM1, RAB27A, MYO1E, MPI, HEXA, AAGAB, CLCN7, TRPM7, GNPTG, EDC3, IGF1R
Column: 12967_2024_5468_MOESM1_ESM.xlsx-Sheet1-Unnamed_26

Genes (100): GPT2, COQ9, UQCRC2, CETP, VPS35, NOD2, FTO, EMP2, IGFALS, PHKB, NDE1, CRYM, MYH11, CNGB1, RPGRIP1L, BCKDK, PRMT7, CD19, SLC12A3, ABCC11, ERCC4, KATNB1, TUFM, CES1, ALDOA, PMM2, RSPRY1, HSF4, BBS2, SALL1, CTCF, CDH3, EARS2, IFT140, ARMC5, IRX5, SCNN1B, CREBBP, ITGAM, CIITA, AGRP, ABAT, GLIS2, XYLT1, VKORC1, ACD, TSC2, LITAF, NUP93, PARN, TK2, GNAO1, MMP2, ACSM3, MEFV, PKD1, SEPTIN12, CYLD, COG7, IL4R, KATNIP, ALG1, DNASE1, ATP2A1, HSD11B2, ARL2BP, HSD3B7, ZNF423, GRIN2A, SCNN1G, SLC5A2, ARL6IP1, ROGDI, TBC1D24, NTHL1, PALB2, CORO1A, LAT, MRPS34, HAGH, PHKG2, STX1B, TBX6, THOC6, NOL3, LCAT, SLC6A2, CLN3, ABCC6, OTOA, FUS, PRRT2, ABCA3, COQ7, GFER, UMOD, IL21R, SRCAP, KIF22, CBFB
Column: 12967_2024_5468_MOESM1_ESM.xlsx-Sheet1-Unnamed_27

Genes (100): PMP22, TUBB3, HES7, GP1BA, ZFHX3, HYDIN, MAF, GALNS, IRF8, TTC19, FA2H, PLCG2, FOXF1, FBXO31, MYH8, SLC38A8, GUCY2D, CDT1, BHLHA9, FANCA, TAT, ACADVL, TNFRSF13B, FLCN, INPP5K, KARS1, FOXC2, TMEM107, GCSH, APRT, HP, ELAC2, CTNS, DPH1, CA5A, TMEM231, PITPNM3, UBB, MLYCD, GAN, CDH15, COG4, MYO15A, MC1R, PIGL, MPDU1, PFN1, MYH3, CYBA, ANKRD11, WWOX, KIF1C, COG8, CDK10, PRPF8, ZMYND15, DRC4, RPL26, DHODH, SLC13A5, ZNF469, VAC14, ENO3, C1QBP, VPS53, AARS1, CDH1, PIK3R5, ATPAF2, AIPL1, TP53, ALOX12B, CHRNB1, TRPV3, WRAP53, RAI1, SERPINF2, COX10, PAFAH1B1, NLRP1, NQO1, CHST6, CHRNE, RFWD3, B9D1, KIAA0753, MYH2, SCO1, ADAMTS18, SERPINF1, ACSF3, MVD, SHPK, SPG7, CHMP1A, JPH3, ALOXE3, GEMIN4, WDR81, ASPA
Column: 12967_2024_5468_MOESM1_ESM.xlsx-Sheet1-Unnamed_28

Genes (100): PIGW, STAT5B, KRT14, ITGA2B, COASY, JUP, SLC46A1, SLC6A4, XYLT2, ERBB2, CNTNAP1, GFAP, PGAP3, COL1A1, RPL27, G6PC3, ODAD4, PEX12, KRT25, KRT12, SLFN14, BRCA1, MAPT, RNF43, PHB1, MYL4, RARA, ALDH3A2, STAT3, RAD51C, CCL3, WNT3, RNF135, SOST, MPO, CCL11, NOG, DLX4, TMEM98, VMA12, TEX14, THRA, SGCA, TUBG1, NAGS, PTRH2, FOXN1, GRN, TAF15, GPR179, SLC4A1, CCL5, PSMC3IP, DLX3, KRT10, PLEKHM1, DGKE, KRT9, HNF1B, CRYBA1, ACACA, G6PC1, DNAAF19, ITGA3, SMARCE1, CCL3L1, WNK4, EPX, CLTC, NF1, TRIM37, TOP2A, CDC6, NOS2, NEK8, CACNA1G, TCAP, KRT17, NAGLU, PNPO, AKAP10, EFTUD2, HCRT, ITGB3, ZNHIT3, KRT16, NME1, CCL2, GOSR2, MEOX1, TBX21, HOXB1, KRT13, ERAL1, KLHL10, FKBP10, MKS1, UNC119, UBTF, UNC45B
Column: 12967_2024_5468_MOESM1_ESM.xlsx-Sheet1-Unnamed_29

Genes (100): PRKAR1A, RNF213, SLC14A1, ASPSCR1, GATA6, WBP2, TBX4, AXIN2, TTR, POLG2, KCNJ2, MC2R, IER3IP1, FDXR, DCXR, PPM1D, CBX2, DSC2, ASXL3, RNF125, USH1G, DCC, CARD14, PDE6G, CA4, ITGB4, TAF4B, RHBDF2, AFG3L2, TLK2, NHERF1, TMC6, TBCD, GAA, PYCR1, COG1, NDUFV2, CCDC40, EIF4A3, PRKCA, MOCOS, BPTF, GNAL, LAMA3, ZNF750, MAPRE2, GCGR, P4HB, MYO5B, SS18, SLC25A19, CD79B, SMAD7, TGIF1, GALK1, ARHGDIA, MIB1, BRIP1, CANT1, SMAD4, SETBP1, UNC13D, SGSH, DYM, PRCD, RGS9, TMC8, TUBB6, TSEN54, LPIN2, DSG4, SMCHD1, TACO1, FSCN2, MRPS7, DSG1, NPC1, ELP2, STRADA, SMARCD2, SCN4A, ACTG1, LAMA1, DSC3, SEPTIN9, APCDD1, FAM20A, ACOX1, LOXHD1, GREB1L, PSMD12, SOX9, RBBP8, ACE, DSG2, DNAI2, KCTD1, DTNA, CSNK1D, GH1
Column: 12967_2024_5468_MOESM1_ESM.xlsx-Sheet1-Unnamed_30

Genes (100): RNASEH2A, RAX, SERPINB7, LMAN1, CACNA1A, RPS28, FECH, AMH, CALR, CD320, TCF3, FUT3, TYK2, MALT1, ODAD3, LONP1, MAP2K2, MCOLN1, TNFRSF11A, TLE6, ICAM1, GTPBP3, PIGN, EPOR, TXNL4A, KLF1, CYB5A, RAB11B, CLEC4M, GPX4, CALR3, PIP5K1C, INSL3, CD209, ABCA7, NACC1, PRKCSH, TSHZ1, LDLR, NOTCH3, GAMT, S1PR2, LMNB2, CFD, DNM2, BCL2, MAN2B1, PRKACA, DOCK6, ACP5, RAX2, CASP14, NEDD4L, APC2, SERPINB8, CPAMD8, TBXA2R, REEP6, ARHGEF18, TECR, MYO9B, TCF4, CLPP, ICAM4, RTTN, RETN, CYP4F22, EEF2, KISS1R, FUT6, STXBP2, NDUFS7, ADAMTS10, GCDH, TICAM1, MC4R, CC2D1A, NDUFA11, STK11, GNA11, ATP8B1, BSG, SH3GL1, INSR, CTDP1, ADAT3, LYL1, ELANE, C3, PNPLA6, AP3D1, ATCAY, SMARCA4, DNMT1, NFIX, KDSR, KANK2, CCBE1, ANGPTL4, GIPC3
Column: 12967_2024_5468_MOESM1_ESM.xlsx-Sheet1-Unnamed_31

Genes (100): TGFB1, SPINT2, ACTN4, SIX5, SLC7A9, OPA3, JAK3, ERCC2, PRX, PSENEN, BCKDHA, COX6B1, PLD3, NTF4, NUP62, RELB, GIPR, AP2S1, APOC2, BAX, PEPD, ERCC1, MYH14, HAMP, KPTN, PNKP, CYP2B6, NPHS1, LHB, BCAM, CIC, DLL3, DYRK1B, LTBP4, XRCC1, SARS2, C19orf12, ODAD1, GDF1, RFXANK, RYR1, CHST8, FUT1, CRTC1, CPT1C, AKT2, FUT2, BCAT2, PIK3R2, CYP2A6, RGS9BP, CCDC8, GPI, BCL3, LGI4, FTL, CEACAM16, FUZ, LIPE, ETFB, SDHAF1, TRPM4, NDUFA13, SLC5A5, GRIN2D, FKRP, RPS19, ERF, IL12RB1, CRX, ETHE1, MEGF8, SPTBN4, POLD1, SCN1B, BLOC1S3, RTN2, CEBPA, SIPA1L3, TIMM50, SULT2B1, KCNN4, COMP, APOE, ATP1A3, MAG, TYROBP, DMPK, CRLF1, WDR62, KLK4, GYS1, ITPKC, CD79A, B9D2, IRF3, KCNC3, KLK1, PLEKHG2, MED25
Column: 12967_2024_5468_MOESM1_ESM.xlsx-Sheet1-Unnamed_32

Genes (100): NLRP7, AURKA, DNMT3B, MMP9, GNAS, ASIP, POFUT1, FERMT1, PIGT, ITCH, KIR3DL1, SLC4A11, TNNI3, JAG1, GSS, SALL4, PLCB4, CD40, ZNF335, IFT52, MGME1, SLC12A5, MCM8, HNF4A, PTGIS, PROKR2, GP6, CYP24A1, GHRH, SLC2A10, BFSP1, STK4, ARFGEF2, PAX1, COX4I2, ADNP, AURKC, MKKS, SNAP25, PRNP, GINS1, EPB41L1, FLRT3, PLCB1, SRC, CHMP4B, ADA, TOP1, DDRGK1, PCNA, TNNT1, PLTP, TSEN34, LIM2, OVOL2, DPM1, SAMHD1, GZF1, PDYN, NOP56, STX16, JPH2, PRKCG, CSNK2A1, PANK2, NLRP12, PCK1, TBC1D20, TGM3, VAPB, KCNB1, SNTA1, PRPF31, ELMO2, MBOAT7, CTSA, MAFB, GDF5, ASXL1, SUN5, IDH3B, TGM6, SEC23B, THBD, TP53RK, SNRPB, PPP2R1A, MYLK2, RSPO4, ITPA, RBCK1, VSX1, AVP, PTPN1, ABHD12, MC3R, AHCY, RIN2, CST3, BMP2
Column: 12967_2024_5468_MOESM1_ESM.xlsx-Sheet1-Unnamed_33

Genes (100): CHCHD10, MCM5, ITGB2, SNAP29, CRYBB2, PEX26, CHRNA4, XBP1, SOD1, CRYBA4, EWSR1, MORC2, EEF1A2, KCNJ6, APP, COL6A1, TXN2, LSS, HPS4, FBXO7, IL17RA, MYH9, SLC25A1, APOL1, PRODH, NEFH, RIPK4, RUNX1, DYRK1A, COL9A3, KCNE1, TMPRSS3, PIGP, GP1BB, TUBA8, PRPF6, RTEL1, DONSON, KCNE2, PI4KA, CSF2RB, CLDN14, MCM3AP, SOX18, SIK1, MYO18B, HMOX1, UPB1, PFKL, NF2, TCN2, CSTB, SLC17A9, USP18, LZTR1, EDN3, DNAJC5, SCARF2, NCF4, SMARCB1, DEPDC5, BCR, MIF, CRYAA, TIMP3, FTCD, SLC5A1, RTN4R, CRYBB3, TXNRD2, HLCS, IFNAR2, KCTD17, IGLL1, CHEK2, PCNT, TBX1, AIRE, ATP6V1E1, RSPH1, TMPRSS6, KREMEN1, COMT, KCNQ2, TUBB1, MN1, SYNJ1, SERPIND1, CACNG2, COL18A1, MRAP, CRYBB1, OSBPL2, CBS, IFNGR2, IL10RB, COL6A2, GATA5, SON, LIPI
Column: 12967_2024_5468_MOESM1_ESM.xlsx-Sheet1-Unnamed_34

Genes (100): PDHA1, SOX10, HDAC6, CACNA1F, UBA1, PTCHD1, CASK, CLCN4, ALG12, DNAL4, SYN1, ATP6AP2, GATA1, SCO2, DDX3X, RAC2, RPGR, EBP, SMS, TRMU, ARX, PQBP1, TYMP, SMPX, MLC1, ADSL, SBF1, XK, GK, XPNPEP3, NR0B1, SSX1, PHKA2, PORCN, WDR45, AP1S2, OTC, FTSJ1, FBLN1, NAGA, TSPAN7, DMD, NDP, PDK3, OFD1, CYBB, FANCB, FRMPD4, CFP, PLA2G6, RP2, TRAPPC2, EIF2S3, TUBGCP6, ACR, PHEX, MID1, ATXN10, CNKSR2, KDM6A, STS, GPR143, RS1, CYB5R3, CDKL5, SYP, POLA1, TFE3, TNFRSF13C, NLGN4X, RPS6KA3, ARSL, CHKB, CYP2D6, MAOA, KLHL15, ACO2, LGALS2, IL1RAPL1, SHANK3, NYX, RBM10, PIGA, MBTPS2, PPARA, A4GALT, AMELX, EP300, USP9X, CSF2RA, NHS, SLC35A2, WAS, HCCS, BCOR, SHOX, NDUFB11, PDGFB, ARSA, TRIOBP
Column: 12967_2024_5468_MOESM1_ESM.xlsx-Sheet1-Unnamed_35

Genes (99): PLP1, MSN, TIMM8A, SLC6A14, SH2D1A, GJB1, XIAP, EDA, MID2, THOC2, CCDC22, ZC4H2, AR, NDUFA1, ATP7A, TEX11, LAMP2, AIFM1, IL2RG, FGF16, PLS3, CLCN5, UBE2A, ARR3, AMMECR1, DLG3, XPNPEP2, FOXP3, HUWE1, ZDHHC15, CHRDL1, HSD17B10, TSR2, ACSL4, ALG13, COX7B, POF1B, HPRT1, HDAC8, SRPX2, FGD1, GLUD2, DIAPH2, SMC1A, PCDH19, IGSF1, PRPS1, SERPINA7, ZNF711, LAS1L, TAF1, IQSEC2, MAGED2, FRMD7, PGK1, PAK3, BTK, ALAS2, OGT, PHKA1, OPHN1, HNRNPH2, KDM5C, ABCB7, GRIA3, CHM, RLIM, NONO, ZDHHC9, OCRL, COL4A6, BMP15, MAGT1, SLC9A6, NLGN3, PHF6, USP27X, RNF113A, ATRX, BRWD3, POU3F4, IGBP1, C1GALT1C1, COL4A5, CUL4B, UBQLN2, SSX2, SHROOM4, ARHGEF9, GLA, SLC16A2, GPC3, TBX22, MED12, DCX, UPF3B, EFNB1, KIF4A, PHF8
Column: 12967_2024_5468_MOESM1_ESM.xlsx-Sheet1-Unnamed_36

Genes (98): USP9Y, DRC1, G6PD, NAA10, SELENON, SRSF11, MAP3K20, OR2M7, BGN, TMEM201, SOX3, NAXE, ATP11C, RBM43, KDF1, SUCO, HMGB3, AVPR2, OPTC, SELENOI, CTPS1, TMEM240, ATP6AP1, FMR1, NRDC, GPR101, TMLHE, NSDHL, MECP2, CLIC2, ZBTB18, FAM151A, F8, TUBA3E, DLGAP3, CEP104, COA6, BCAP31, CD40LG, LAMTOR2, IDS, TLK1, P3H1, OBSCN, MTM1, ACMSD, IQGAP3, SLC6A8, CYBRD1, WDPCP, IL36RN, PCARE, SSR4, FLNA, ATP2B3, SPRTN, PAPPA2, AFF2, KLHL17, HCFC1, VMA21, GARIN4, NECTIN4, MAMLD1, FHL1, SRSF7, ORC4, TRAPPC12, IKBKG, EMC1, GDI1, TUBB8, ABCD1, ORC1, DENND4B, NDUFAF7, L1CAM, COQ8A, LAGE3, EMD, COX20, RPL10, DKC1, ARHGEF6, PRUNE1, RBMX, KLHL41, COA5, HJV, PTRHD1, SRY, ZIC3, RAB39B, ACKR1, COA7, F9, IBA57, CLHC1
Column: 12967_2024_5468_MOESM1_ESM.xlsx-Sheet1-Unnamed_37

Genes (100): TBXT, ATP6V1H, HNRNPDL, CCAR2, ADGRV1, SGO2, CCDC174, KLHL40, PLEC, SUGCT, RUBCN, SLC37A3, RBSN, CEP41, POMGNT2, TENM3, FYB1, COL6A5, NSD3, RIPOR2, OTULIN, TIMMDC1, GUCY1A1, UQCC2, EOGT, MSMO1, KHDC3L, PRMT9, SRPK2, PJVK, ERBIN, BAG6, DROSHA, NME8, TRMT10C, WASHC5, P3H2, NADK2, POGLUT1, CCZ1B, ATP10D, TMEM237, KAT6A, TRAPPC11, MPC1, OARD1, KMT2E, ADGRA3, TDP2, ARHGAP31, SPIDR, POMK, ABRAXAS1, TBC1D32, DNAAF5, SSUH2, RETREG1, NPRL2, VIRMA, BRAT1, MPIG6B, AK9, TNRC18, USP45, CEP19, TTI2, PRKN, ARHGEF28, SGO1, UVSSA, GSDME, THG1L, PRRC2A, ERMARD, ITGB8, PLPBP, INO80D, MLIP, PPP1R17, PARP10, TRMT10A, AP5Z1, PRIMPOL, NDUFAF6, CFAP20DC, TAB2, POC5, KLC4, POC1A, KMT2C, ADGRG6, ODAPH, UBA3, ZBTB12, AGMO, ATG12, MPLKIP, CPLANE1, CFAP44, NT5C3A
Column: 12967_2024_5468_MOESM1_ESM.xlsx-Sheet1-Unnamed_38

Genes (94): DNAAF2, TUBB4B, SPART, KMT2D, KIFBP, FFAR4, ENHO, GARIN6, CCDC82, CNTRL, PGBD3, TWNK, CERS3, CLMP, DNAAF4, CEP126, BLOC1S6, HACD1, CEP83, CHRFAM7A, CIAO3, WHRN, STN1, POC1B, RABL6, ARL14EP, NSMCE3, MYMK, ASRGL1, CIMIP2A, CFAP43, WDR5, PLD4, SC5D, TENM4, CAVIN4, NEMF, LHFPL6, PLPP6, KNL1, TONSL, TPRN, NSMF, CEMIP, IFT43, HOGA1, KAT6B, FAM177A1, B3GLCT, COA8, COX14, INIP, FAM120AOS, VIPAS39, OTOGL, ICE2, ABRAXAS2, LACC1, POGLUT3, FAM234B, FRRS1L, TMEM121, OR6C75, MRE11, ELP1, KLLN, ATG13, WDR93, KMT5B, PITRM1, NPRL3, SLC52A2, HIKESHI, KMT2A, MICU1, C14orf93, XPOT, USP54, ALG10B, KANSL2, UQCC3, CHAMP1, NECTIN1, PKM, RAD51B, UBAP2, RXYLT1, WASHC4, GALNT18, SCFD1, FAN1, ERCC6L2, LRMDA, TMEM260
Column: 12967_2024_5468_MOESM1_ESM.xlsx-Sheet1-Unnamed_39

Genes (89): PIEZO1, IFT27, BEAN1, ECI1, ADGRE2, FDX2, ADGRG1, BCO1, AMER1, EFCAB5, TSPEAR, P2RX5, CFAP410, USB1, TMPRSS15, CIB3, CARMIL2, ACP4, MEIOB, KIZ, CDC45, YBEY, ADA2, SSX2B, SLC52A3, ADGRG2, ATP5F1E, PAM16, CTC1, KMT2B, DNAAF6, UTP4, NEXMIF, CAVIN1, EPG5, LMTK3, ADGRL1, CCL3L3, COA3, PHLDB3, COQ8B, ORC6, MOCS3, SPECC1L, ANOS1, KCNE5, RAD51D, DNAAF1, CFAP53, CFAP298, TANGO2, LGALS9B, CERS1, C5AR2, METTL23, FAAP24, WDR87, TMEM230, DEFB126, IQCK, IFNL3, WDR45B, CRELD2, GJC1, FAM47A, SMG8, PIEZO2, SLC52A1, ATP5F1A, OSER1, HEXD, RHOXF2B, CELF4, KANSL1, NDUFAF5, SMG9, SYNE4, TUBB4A, DNAAF3, TENM1, MFSD6L, TMEM92, SLX4, RBFOX1, PODNL1, MRTFA, RUNDC1, CCNQ, LARGE1
Column: 12967_2024_5468_MOESM1_ESM.xlsx-Sheet1-Unnamed_40

Paper: PMC11234535 (part 2 of 2)
